Paper: PMC9903130
Source: Rummagene, which extracts columns of genes from supplementary tables. Genes are given as human symbols even where the study used another organism, and not in the table's order.

Column: JEV2-12-e12310-s005.docx-0-Target
Caption: (General Electric Company, USA). The antibodies used in this study are listed in Table **S1**  Supplementary Information  Click here for additional data file
Genes (16): ATP1A2 ATP6V1A CD44 CD63 CD9 CD99 CTSB CTSD DAG1 DSG3 GPC1 L1CAM LAMP1 LAMP2 PLD3 TSG101

Column: JEV2-12-e12310-s007.docx-0-Name
Caption: using b‐Actin as a control and all the PCR primers are provided in Table **S2**  Supplementary Information  Click here for additional data file
Genes (26): ATP6V0A1 ATP6V0A2 ATP6V0A4 ATP6V0B ATP6V0C ATP6V0D1 ATP6V0D2 ATP6V0E1 ATP6V1A ATP6V1B1 ATP6V1B2 ATP6V1C1 ATP6V1C2 ATP6V1D ATP6V1E1 ATP6V1E2 ATP6V1F ATP6V1G1 ATP6V1G2 ATP6V1G3 ATP6V1H CTSB CTSD LAMP1 LAMP2 TCIRG1
